Paper: PMC12700549
Source: Rummagene, which extracts columns of genes from supplementary tables. Genes are given as human symbols even where the study used another organism, and not in the table's order.

Column: jci-135-193082-s214.xlsx-Supplemental_Table_6-Supplemental_Table_6
Genes (781): A1BG A2M A2ML1 ACAN ACE ACE2 ACP3 ACR ACRV1 ADAM12 ADAM28 ADAM9 ADAMTS4 ADAMTS5 ADAMTS7 ADAMTS9 ADAMTSL4 ADCK1 ADCYAP1 ADGRE5 ADIPOQ AEBP1 AFM AFP AGER AGRP AGT AHSG AIMP1 AKR1B10 ALB ALCAM AMBP AMY1A AMY1B AMY1C AMY2A AMY2B ANGPT1 ANGPT2 ANGPT4 ANGPTL3 ANGPTL4 ANGPTL5 ANXA1 ANXA2 AOAH AOC1 AOC3 APCS APOA1 APOA2 APOA4 APOB APOC1 APOC2 APOC3 APOD APOE APOH APOL1 APOM APOO APP ASGR1 ASIP ASPN AVP AZGP1 AZU1 B2M B3GAT1 BCAN BDNF BGN BMP1 BMP2 BMP4 BPI BPIFA1 BPIFA2 BPIFB1 BPIFB2 BPIFB6 BTD C16orf89 C18orf54 C1QA C1QBP C1QC C1QTNF1 C1QTNF5 C1QTNF6 C1QTNF9 C1QTNF9B C1RL C1S C1orf56 C2 C3 C4A C4BPA C5 C5orf46 C6 C6orf58 C8B C8G C9 CA6 CALCA CAMP CARTPT CBLIF CBLN3 CCBE1 CCDC134 CCK CCL19 CCL2 CCL21 CCL27 CCL28 CCL5 CCN1 CCN2 CCN3 CCN6 CD14 CD163 CD40 CD40LG CD44 CD48 CD55 CD5L CD6 CDNF CEACAM16 CEL CELA3A CELA3B CEMIP CER1 CFB CFH CFHR1 CFHR2 CFHR5 CFI CGA CGB3 CGB5 CGB8 CHAD CHIT1 CHL1 CHRDL2 CLCA1 CLEC3B CLPS CLU CMA1 CNDP1 COCH COL11A1 COL14A1 COL15A1 COL17A1 COL18A1 COL1A2 COL3A1 COL4A2 COL4A3 COL6A1 COL6A2 COL6A3 COL7A1 COL8A1 COL9A1 COL9A2 COL9A3 COPA CP CPA1 CPA2 CPA3 CPB1 CPB2 CPN2 CPQ CR1L CRB1 CREG2 CRHBP CRHR2 CRISP1 CRISP2 CRISP3 CRLF1 CRP CRTAC1 CSF1 CSF2 CSH1 CSH2 CSN1S1 CSN2 CSN3 CST1 CST11 CST2 CST3 CST4 CST5 CST6 CST7 CTHRC1 CTRC CTRL CTSB CTSD CX3CL1 CXADR CXCL8 CYTL1 DCD DCN DEFA1 DEFA1B DEFA3 DEFA4 DEFA5 DEFA6 DEFB104A DEFB104B DEFB106A DEFB106B DEFB118 DEFB121 DEFB129 DHRS11 DIPK2A DKK2 DKK3 DKKL1 DMBT1 DMKN DMP1 DNASE1 DPP4 DPP7 EBI3 ECM1 EDA EDDM3B EDN1 EFEMP1 EGFL6 EGFLAM EGFR ELANE ELN ELSPBP1 EMILIN1 EMILIN2 EMILIN3 ENDOD1 ENDOU ENPP1 ENPP3 ENTPD5 ENTPD6 EPDR1 EPO EPPIN EPPIN-WFDC6 ERAP1 ERAP2 ERBB3 ERVMER34-1 F11 F12 F13A1 F13B F2 F3 F7 F8 FAM20C FAM3B FAM3C FAS FASLG FBLN1 FBLN2 FBLN5 FBN1 FBN2 FCER2 FCGR3A FCN1 FDCSP FETUB FGA FGB FGF1 FGF18 FGF2 FGF21 FGF3 FGF9 FGFBP1 FGFR2 FGFR3 FGG FGL2 FKRP FLT1 FLT4 FN1 FSHB FSTL3 FUT6 GAL GASK1A GAST GATD1 GC GCG GDF11 GDF15 GDF2 GDF5 GDF6 GDF9 GDNF GFER GH1 GH2 GHR GHRL GIP GKN1 GKN2 GLDN GLIPR1L1 GNLY GNRH1 GP2 GPHA2 GPI GPR15LG GPX1 GRN GSN GUCA2A GZMA GZMB GZMH GZMK GZMM HABP2 HAPLN2 HCRT HDGF HGF HGFAC HHIPL2 HLA-E HLA-G HMGB1 HMGB2 HP HPSE HPSE2 HRG HTN3 HTRA1 HTRA3 HTRA4 HYAL1 HYAL3 IAPP IFI35 IFNB1 IGF2 IGFALS IGFBP1 IGFBP3 IGFBP4 IGLL1 IL11RA IL12B IL15 IL15RA IL16 IL17C IL17RA IL18 IL18BP IL1R1 IL1RN IL22RA2 IL33 IL33R IL36G IL37 IL4I1 IL4R IL6 IL6ST IMPG1 IMPG2 INHA INHBE INS INS-IGF2 INSL3 INSL5 ISM2 ITIH1 ITIH2 ITIH4 ITLN1 ITM2B JAM3 JCHAIN KIAA0319 KISS1 KLK2 KLK3 KLK4 KLK5 KLK6 KLK7 KLK8 KNG1 KRT10 KRTDAP LAD1 LALBA LAMA1 LAMA2 LAMA4 LAMA5 LAMB1 LAMB2 LAMB3 LAMC1 LAMC2 LAMC3 LBP LCN15 LCN2 LECT2 LEFTY2 LGALS1 LGALS3 LGALS9 LGI4 LHB LIF LIPF LIPI LOXL1 LOXL2 LOXL3 LOXL4 LPA LPL LPO LRG1 LRP8 LTBP4 LTF LUM LY6G5C LY6K LYPD6 LYZ LYZL6 MANF MAPT MASP1 MASP2 MATN1 MBL2 MEP1B MET MFAP2 MFAP4 MFAP5 MFGE8 MGAT4A MIF MLN MMP1 MMP10 MMP11 MMP13 MMP19 MMP25 MMP3 MMP7 MMP8 MMP9 MMRN1 MPEG1 MSMB MSMP MUC1 MUC13 MUC16 MUC4 MUC5AC MUC5B MUC6 MUC7 MUCL1 MXRA7 MYDGF MYOC MZB1 NAMPT NAPSA NAXE NCAM1 NCAN NDNF NDP NECTIN4 NELL1 NID2 NMI NPC2 NPPA NPTX1 NPTX2 NPVF NPY NRG1 NRG2 NRP2 NT5DC3 NTN3 NTS NUCB1 NUCB2 OGN OLFM2 OLFM4 OOSP2 OPTC OTOA OXT PAEP PAM PAPPA PAPPA2 PCOLCE PCSK1N PCSK5 PCYOX1L PDGFB PDGFC PDYN PEBP4 PENK PF4 PF4V1 PGA3 PGA4 PGA5 PGC PGLYRP1 PGLYRP2 PGLYRP3 PI3 PIBF1 PIGR PIP PKDCC PLA2G12B PLA2G1B PLA2G2A PLAT PLAU PLG PMCH PNLIP PNOC POMC PON1 PON2 PON3 POSTN PPBP PPIA PPIB PPY PRAP1 PRG2 PRG3 PRG4 PRL PROC PROZ PRR4 PRSS1 PRSS2 PRSS3 PRSS37 PRTN3 PRXL2A PSG1 PSG5 PSG9 PSORS1C2 PTH PTHLH PTN PTPRZ1 PTX3 PVR PYY PZP QPCT QSOX1 RAET1G RBP3 RBP4 REG1A REG1B REG3A REG4 REN RGMA RNASE1 RNASE11 RNASE2 RNASE3 RNASE7 RNASET2 RPTN RS1 S100A12 S100A13 S100A4 S100A7 S100A8 S100A9 SAA4 SBSN SCG2 SCG3 SCG5 SCGB1A1 SCGB2A1 SCGB2A2 SCPEP1 SCT SCUBE3 SDC1 SDC4 SELENOP SEMA3A SEMG1 SEMG2 SERPINA1 SERPINA10 SERPINA3 SERPINA4 SERPINA5 SERPINA7 SERPINB1 SERPINC1 SERPIND1 SERPINF2 SERPING1 SERPINI1 SFN SFRP4 SFTPA1 SFTPA2 SFTPB SFTPC SFTPD SIGLEC6 SLAMF1 SLITRK1 SLPI SMOC1 SMPDL3A SMR3A SOD3 SPACA3 SPACA7 SPAG11B SPARC SPARCL1 SPESP1 SPINK1 SPINK2 SPINK4 SPINK5 SPINK7 SPINT1 SPOCK2 SPON2 SPP1 SRGN SRPX2 SST ST6GAL1 STATH STC1 TAC1 TAC3 TCN2 TEK TEX101 TF TFF1 TFF2 TFF3 TFPI TFPI2 TFRC TG TGFBI TGFBR2 TGFBR3 TGM2 THEM6 THSD7A TMPRSS11E TMPRSS2 TNC TNF TNFAIP6 TNFRSF11B TNFRSF1A TNFRSF1B TNFSF11 TNFSF13B TNR TNXB TPSAB1 TPSB2 TRH TSHB TSKU TSPEAR TTR TUFT1 TWSG1 UCN2 ULBP2 UMOD VASH2 VCAN VEGFA VGF VIP VTN VWA2 VWA5B1 VWC2 VWCE VWF WDR25 WFDC2 WNT10B WNT2B WNT7A ZG16 ZG16B ZP2 ZP3 ZP4
